Gene lists read by software from the paper's tables and supplementary files (Rummagene). Names were converted to human gene symbols, whatever the organism studied; row order is not kept.

Genes (6): COL6A2, COL1A1, COL3A1, COL4A2, COL1A2, COL2A1
Column: ol-30-03-15159.nxml-Table_II-Gene

Paper: PMC12235701
